Paper: PMC12283967
Gene lists read by software from the paper's tables and supplementary files (Rummagene). Names were converted to human gene symbols, whatever the organism studied; row order is not kept.

Column: 41467_2025_62111_MOESM1_ESM.pdf-3-Unnamed_0
Genes (11): EIF5A, PFKM, HNRNPU, EPRS1, TUBA1B, MCM2, DDX46, DARS1, TRIM28, HSPB1, MYH9

Column: 41467_2025_62111_MOESM1_ESM.pdf-9-Unnamed_0
Genes (54): HNRNPM, HSP90B1, GTF2I, CASC3, ERCC2, ERO1A, NPM1, EPRS1, ILF3, HNRNPUL1, SSRP1, GARS1, CPS1, AHNAK, TTLL12, DDX46, AP2B1, RPL10, AARS1, SCML2, DHX16, UBA3, GTF3C1, ILK, CORO1B, PAF1, COPB1, WDR12, PHGDH, OBSL1, NRDC, CAD, G6PD, PSPC1, GFUS, CLIC1, PALMD, EIF2B2, EDF1, NIBAN2, USP9X, IRF4, CNOT1, TXNL1, NAA25, TYMS, P4HB, MIDN, PLEC, NPEPPS, CCT2, KNTC1, FXR2, DPYSL2

Column: 41467_2025_62111_MOESM1_ESM.pdf-10-CCDC86
Genes (57): RNF213, UTP4, RPL27A, ENSA, EZR, DXO, MSH3, THOC1, EIF3K, TRIP10, SNRNP200, CDK5RAP3, ATXN2L, SKIC8, PSMD1, EIF3L, THRAP3, CDC42EP4, EEF1A1, SART3, PDHA1, DERPC, TRAPPC5, CLTC, FHOD1, SPTAN1, SPECC1, ARPC2, HNRNPA1, MRRF, LIMA1, DARS1, MTOR, PFAS, HNRNPH3, VPS35, UBR4, CHCHD2, DHX15, COPS6, RPSA, ACADVL, EIF3G, VRK2, SEC23A, P3H2, SF3A1, LARP7, METTL16, RBX1, DYNC1H1, DCPH1, PRRC1, CKAP5, FLNB, GTF2H3, MRPL44

Column: 41467_2025_62111_MOESM1_ESM.pdf-11-PLS3
Genes (57): HMGB3, VPS26A, NUDCD1, SRSF1, INF2, UBE2C, TUFM, GALE, MASTL, CCT4, EIF3D, PAK2, HSD17B10, HNRNPU, PAFAH1B3, PFKP, GCLC, PFDN6, RPS19, IQGAP1, ZC3HAV1, DDT, NUP93, MEPCE, ATP1A1, RACK1, MAP4, CDC73, BAG1, PRRC2C, UNG, NSUN2, DDX20, TUBB, OGDH, PPL, RPL13, SLC7A1, CFDP1, PCK2, GNS, YWHAQ, SEPTIN7, PFKM, CALR, DNAJC2, LAMA5, MAP2K1, CSNK2A1, BABAM2, ASCC3, PPM1F, SCRN1, SPTBN1, SHTN1, FAM120C, PLOD1

Column: 41467_2025_62111_MOESM1_ESM.pdf-12-TOM1
Genes (54): BAG6, WDR48, ARFIP1, DNAJA2, VIM, SSB, PRKCI, RPS17, NASP, HSPB1, TPM3, SNW1, LARP4, TUBA1B, RBM22, CALD1, PGRMC1, IGF2BP3, HSPH1, ABCE1, EIF3A, PABPC4, TMPO, RRP12, TUBB6, MRPS7, BABAM1, DDI2, XPNPEP1, FAM107B, ZC3H11A, TOPBP1, TSR1, BIN1, EIF4G2, KHSRP, HLA-A, EIF2S2, OTUD4, EIF5A, UBLCP1, RAD23A, MCM2, MAPK14, MKI67, TRIM28, DDX19A, CNOT12, MED6, STMN1, MCM6, ENO1, NIT1, FARP1

Column: 41467_2025_62111_MOESM1_ESM.pdf-13-RAN
Genes (55): FASN, IPO8, ALDOC, CCT3, CALU, KTN1, SF1, NAP1L4, PPIA, DNAJC9, SERBP1, UBE2S, YTHDC1, TFG, PSMC5, SORBS1, AHCYL1, SVIL, NAMPT, MCM5, ANXA5, RBBP4, CHMP4B, YBX3, PRPF3, ARHGAP17, PEG10, RPS5, HNRNPK, HNRNPH1, HUWE1, SAP130, ZC3H15, PPIB, RPS6, HNRNPD, AP1B1, EHD1, RPS3A, NARF, MYH9, PPP2R2A, PPP1R2, EIF5B, EPB41L2, PLS1, GGCT, DDX21, AHSA1, DDX1, CRKL, RPL14, RPL3, PACSIN2, CXXC1

Column: 41467_2025_62111_MOESM1_ESM.pdf-14-HNRNPA0
Genes (56): UPF1, MAP2K2, RSL1D1, OGFOD1, GMDS, PSAT1, GTF3C6, TCEAL4, SART1, ZC3H4, CLIP1, HP1BP3, RRM1, FAF1, ERGIC2, AFG2A, API5, HNRNPC, RPS27A, NUMA1, RBM26, MYH10, GDI2, CCT8, INTS11, LONP1, CHKA, G3BP1, ASS1, LSM5, SH3GL1, HSP90AB1, PRKACA, NUCKS1, PPP1CA, ACIN1, PPFIBP1, PEX5, BID, TBCA, CSE1L, ACTN4, ADK, CCAR1, HDGFL2, FERMT2, SAFB, GEMIN5, IMPDH2, RER1, RPS8, ASPH, RNF40, POLDIP3, UBA2, CMTR1

Column: 41467_2025_62111_MOESM1_ESM.pdf-15-RTN3
Genes (57): DYNC1I2, TAF15, ABCF2, RUVBL1, HMGA1, NOP2, HSPA9, MAGED2, PPP2R5E, PRRC2A, MARCKS, FUS, TPM4, RPL22, AKR7A2, PPIL4, HSP90AA1, TNFAIP2, TUBB4B, EIF6, TMED9, XRCC5, RPS7, MAF1, TRAFD1, ICAM1, PTMA, DPH5, WDR44, RAB7A, KRT10, JPT1, GSS, MAP4K4, PRKDC, ROCK2, ACLY, TNRC6B, EIF3B, LMNA, CSDE1, NCBP1, C8orf33, AKAP12, ITPRID2, SERPINH1, RPS23, LSM14A, BASP1, SMN1, ZNF787, TXNRD1, PABPC1, DDX3X, NUDT5, HSPA2, EPN1

Column: 41467_2025_62111_MOESM1_ESM.pdf-16-HYPK
Genes (54): UBA1, PDCD6IP, RPS20, PDAP1, HBS1L, RPS14, HDGF, HMBS, EIF4A1, S100A13, NACA, DNTTIP2, CAST, HPRT1, SND1, ATG13, EDC4, DUS3L, PPP2R1A, ZYX, DHX8, HSPA4, CLNS1A, SEC16A, KLHDC4, DNM1L, UBE2O, TUBB3, EIF4EBP1, TPR, TJAP1, U2SURP, NCAPH, AATF, NPEPL1, DCTN1, PLIN3, USP10, CCDC6, XPO5, RAB11FIP1, MARCKSL1, CDC5L, PSMC3, MPRIP, PKM, BKGD, KRT8, SMC3, RAP1B, PSME3, PSMA1, GSTM3, VCL

Column: 41467_2025_62111_MOESM1_ESM.pdf-17-PTBP1
Genes (12): ESYT1, BTF3L4, SEC31A, PLCG1, LDHA, MRFAP1, RPS15, GRB2, SQSTM1, SMARCAD1, SNRPA1, SEC24A
